Paper: PMC5762853
Source: Rummagene, which extracts columns of genes from supplementary tables. Genes are given as human symbols even where the study used another organism, and not in the table's order.

Column: cdd2017176x12.xlsx-target-Table_S14_related_to_Supplementary_Fig_3A_The_name_of_genes_identified_as_potential_targets_of_miR-20a_as_predicted_by_four_algorithms
Caption: Click here for additional data file
Genes (263): SLC22A23 TNFAIP1 FBXO31 ARHGEF3 SERTAD2 SLC40A1 TNFRSF21 ZNF25 ATL3 CFL2 CREB5 ANKRD12 DNAJC27 APBB2 GOLGA1 DDX5 GIGYF1 C2orf69 RASGEF1A MAT2B NHSL3 PCDHA7 NAA30 PKD1 INTS6 PCDHA2 ZFYVE26 NETO2 PCDHA6 ANKRD52 FNDC3B STYX PCDHA11 LYST TMEM131L ZNF362 PTGFRN PHTF2 WDR37 KLHL20 CLIP4 C3orf38 ENPP5 KDM2A AHRR TET1 ZBTB4 GNS F3 TLE4 LHX6 TOPORS ARHGAP26 NFAT5 TBCEL DCBLD2 TRAPPC14 RAB11FIP1 CHRM2 ARL4C CORO2B EIF5A2 FLT1 ANKIB1 ATXN1L CYBRD1 PDCD1LG2 PLSCR4 GPR137C PRR16 HMBOX1 AHCTF1 NEDD4L RNF145 ITGB8 MCL1 MCF2L TMCC1 AKT3 PDLIM5 NR2C2 STXBP5 FRMD6 IQSEC2 TCF7L1 PCDHAC1 ZBTB8A BBX PHF6 KAT2B QTMAN LPGAT1 ARHGAP12 SALL1 RPA2 C6orf120 HECTD2 UBE2J1 RAPGEF2 PCDHA5 CDC37L1 NCKAP5 OSTM1 IL1RAP NBEA MORF4L1 FGD4 PLXNA1 TMUB2 RAD23B ABL2 ZFYVE9 RABEP1 IRF1 SACS E2F5 ABCA1 KLHL28 TOLLIP ANO6 CERCAM USP46 SORL1 MAP3K8 TET3 JAK1 SS18L1 PKD2 PTPRD MAPK1 MAP3K2 ERI1 ZNF367 FEM1C PPP1R3B SV2B STK17B GUCY1A1 CSGALNACT1 TSG101 STAT3 ZNFX1 TBC1D15 SHOC2 SLC17A7 TANC2 ZNF2 MFN2 SLC46A3 USP3 ZDHHC9 PCDHA3 TAOK3 ABI1 PITPNA NRIP3 REEP3 SCAMP2 PCDHA4 GBF1 ITPRIPL2 ETV1 SH3PXD2A MAP3K9 RPS6KA5 PKN2 FAM13A GNB5 ATAD2 PDE3B KATNAL1 CHAF1A HBP1 SMAD5 TRIP11 TSPAN9 SYNE1 CNOT7 DPYSL5 NPAS2 PCDHA13 ZBTB43 NAPEPLD SLC35F3 SCN1A RUNDC1 CHD9 CRY2 FBXO48 YPEL2 ZNF800 ELK3 SOX4 PRDM6 DDHD1 NPAS3 KCNJ10 CSNK1G1 ANKRD50 GAB1 PGM2L1 CSRNP3 PCDHAC2 UNK LRP8 SIK1 PTGR3 MTF1 TMEM167A DERL2 TP53INP1 LAPTM4A PARD6B FRS2 SEMA4B CLOCK OSBPL5 E2F2 BMPR2 PANK3 PEX5L RGMB SAMD12 TRIM36 SRGAP1 MINK1 SLC49A4 EZH1 UBXN2A ZBTB7A NTN4 LDLR FBXL5 SGTB TP53INP2 LASP1 SOS1 DYNC1LI2 ZDHHC1 NSD2 SLC16A9 CEP97 PCDHA1 USP24 ZBTB41 TMEM127 HLF CRK RRAGD EEIG1 TMEM168 TBC1D8B PCDHA12 CDKN1A PXK MED12L RAB5B SNX16 SPTY2D1 HEG1 NEK9 PCDHA9 UBE2Q2
